Paper: PMC9136292
Source: Rummagene, which extracts columns of genes from supplementary tables. Genes are given as human symbols even where the study used another organism, and not in the table's order.

Column: fgene-13-890079.nxml--Gene
Caption: CA4, CDK5R1, AURKB, and F2 were independent factors affecting the prognosis of LUAD patients (**Table 4**)  Risk model factors of LUAD patients were shown via the multivariate Cox regression analysisNEK2TOP2APLK1CA4CDK5R1AURKBF2
Genes (7): AURKB CA4 CDK5R1 F2 NEK2 PLK1 TOP2A

Column: DataSheet1.docx-0-Gene
Caption: Click here for additional data file
Genes (101): ABCB1 ABCC1 ABCG2 ACHE ADORA1 ADORA2A AHR AKR1A1 AKR1B1 AKR1B10 AKR1C1 AKR1C2 AKR1C3 AKR1C4 AKT1 ALK ALOX12 ALOX15 ALOX5 APEX1 APP ARG1 AURKB AVPR2 AXL BACE1 CA1 CA12 CA13 CA14 CA2 CA3 CA4 CA5A CA6 CA7 CA9 CAMK2B CCNB2 CD38 CDK1 CDK2 CDK5 CDK5R1 CDK6 CSNK2A1 CXCR1 CYP19A1 CYP1B1 DAPK1 DRD4 EGFR ESR2 ESRRA F2 FLT3 GLO1 GPR35 GSK3B HSD17B1 HSD17B2 IGF1R INSR KDM4E KDR MAOA MAPT MET MMP12 MMP13 MMP2 MMP3 MMP9 MPG MPO MYLK NEK2 NEK6 NOX4 NUAK1 PARP1 PIK3CG PIK3R1 PIM1 PKN1 PLA2G1B PLK1 PTK2 PTPRS PYGL SLC22A12 SRC SYK TERT TNKS TNKS2 TOP1 TOP2A TTR TYR XDH

Column: DataSheet1.docx-1-Gene
Caption: Click here for additional data file
Genes (79): ABCB1 ABCG2 ACHE ADORA2A AKR1A1 AKR1B1 AKR1B10 AKR1C1 AKR1C4 ALOX15 ALOX5 APEX1 ARG1 AURKB AVPR2 AXL BACE1 CA1 CA2 CA3 CA4 CA5A CA6 CA7 CA9 CAMK2B CCNB2 CCNB3 CD38 CDK1 CDK2 CDK5 CDK5R1 CDK6 CSNK2A1 CXCR1 CYP19A1 DAPK1 DRD4 ESRRA F2 FLT3 GLO1 GPR35 GSK3B HSD17B1 HSD17B2 INSR KDR MAOA MAPT MET MMP12 MMP13 MMP3 MMP9 MPG MPO MYLK NEK2 NEK6 NOX4 NUAK1 PARP1 PIK3CG PIK3R1 PKN1 PLA2G1B PLK1 PTK2 PTPRS PYGL SRC SYK TERT TOP1 TOP2A TYR XDH
